Paper: PMC2999617
Gene lists read by software from the paper's tables and supplementary files (Rummagene). Names were converted to human gene symbols, whatever the organism studied; row order is not kept.

Column: 1476-4598-9-293.nxml--HCT116_versus
Caption: term "metabolism" (Figure 2A). The gene terms and fold changes are shown in Table **1**  Fold change in expression of metabolism genesGene symbolACAT2GSTP1G6PDMETTL7BGSTM4NAT1SULF2UGT8PCAFABP1ALPPMETTL7AMDH1BMAN1C1CRYZL1LSSHIBCHSRRZADH2TP53I3ALPPL2ALDH7A1ACAA2DHRS2DHRS3DPYDASNSBCKDHAPCK2TMEM68ALDOCPSAT1ATP9ARDHE2MOCOSPHGDHACSM3ACSS2MTHFD1LGAAGFPT1UAP1AGPAT7PLD3PLA2G4CLIASPYCR1MECRACSL5MMP1
Genes (49): ACAA2, ACAT2, ACSL5, ACSM3, ACSS2, ALDH7A1, ALDOC, ALPG, ALPP, ASNS, ATP9A, BCKDHA, CRYZL1, DHRS2, DHRS3, DPYD, G6PD, GAA, GFPT1, GSTM4, GSTP1, HIBCH, KAT2B, LIAS, LPCAT4, LSS, MAN1C1, MDH1B, MECR, MMP1, MOCOS, MTHFD1L, NAT1, PCK2, PHGDH, PLA2G4C, PLD3, PSAT1, PTGR3, PYCR1, SDR16C5, SRR, SULF2, TMEM68, TMT1A, TMT1B, TP53I3, UAP1, UGT8
